Paper: PMC7493427
Source: Rummagene, which extracts columns of genes from supplementary tables. Genes are given as human symbols even where the study used another organism, and not in the table's order.

Column: 40364_2020_Article_224.nxml--pathway
Caption: cell cycle regulation and silenced by frequent methylation in different cancers. Other genes, including DACT**2**  Methylation of DDR and related genes in cancersDDRBRCA2MGMTMLH1MSH2WRNFANCFDDR relatedCHFRRASSF1ASLFN11DACT2NKD2HIN-1DACH1
Genes (19): MRC1, XRCC2, MSH2, MSH3, DDB1, BAP1, PMS2, PTEN, ERCC6, ERCC1, XPA, XRCC1, MSH6, XRCC3, EPCAM, OGG1, TP53, NR1H2, LIG4

Column: 40364_2020_Article_224.nxml--Pathway
Genes (14): MSH2, CHFR, SLFN11, DACH1, DACT2, MLH1, FANCF, DDR1, BRCA2, NKD2, MGMT, SCGB3A1, WRN, RASSF1
